Paper: PMC7452867
Gene lists read by software from the paper's tables and supplementary files (Rummagene). Names were converted to human gene symbols, whatever the organism studied; row order is not kept.

Column: 41379_2020_Article_549.nxml--Gene; 41379_2020_Article_549.nxml--Unnamed_1
Caption: 0.001, Hazard ratio: 1.813 (Table 5) and multivariate analysis (P = 0.014, Hazard ratio: 1.52**7**)  Multivariate analysis of entotic-CIC in PDAC (Primary Only) and patientEnototic-CICGenderTP53CDKN2AAPCKRASFGFR1
Genes (13): APC, TP53, AKT2, KRAS, CDKN2B, ARID1A, CDKN2A, FGFR1, RNF43, KDM6A, MYC, CCNE1, SMAD4

Column: 41379_2020_Article_549.nxml--Factor
Genes (5): KRAS, CDKN2A, FGFR1, TP53, APC
